Paper: PMC11851476
Source: Rummagene, which extracts columns of genes from supplementary tables. Genes are given as human symbols even where the study used another organism, and not in the table's order.

Column: tkaf001.nxml-Table_1-Endotype
Genes (5): IDS MARS1 MARS2 NCR3 TCEA1
